Paper: PMC6535709
Source: Rummagene, which extracts columns of genes from supplementary tables. Genes are given as human symbols even where the study used another organism, and not in the table's order.

Column: Supplemental_table_1F.xlsx-suppl_table_1F-Gene_Names
Caption: Supplemental_table_1F – Supplemental material for Proteomic analysis of gemcitabine-resistant pancreatic cancer cells reveals that microtubule-associated protein 2 upregulation associates with taxane treatment  Click here for additional data file
Genes (127): NUMA1, TOMM22, ICE1, MAP1B, ITGA5, AHNAK, PHF10, CHD5, MAP4, KIAA1217, ITGB4, SHTN1, AFDN, ERF, ARID4B, RALGPS2, SF3B2, NEDD4L, LYSMD2, AFAP1, LSR, ARHGEF18, PRKD1, APRT, RBM12B, LYSMD1, PDLIM5, CCDC6, MAP2, RPL18A, ARID1A, WAC, BEGAIN, PLEC, FGD1, IBTK, FRMD6, DVL2, KRT18, SPEN, ARHGAP35, EIF4G3, JCAD, ZNF687, PARVA, MARVELD2, FLYWCH2, AJUBA, SCRIB, PPFIBP1, FASN, CCNL1, TESK1, SLTM, TOR1AIP1, MITF, BCLAF1, ATRX, RALY, TRIM56, MAP7D1, AKAP12, EPN2, EML4, THOC2, SRRM2, ABCC1, CASP7, ATXN2L, TCOF1, LARP1, TMPO, ITPRID2, SLC7A5, TANC2, ARHGEF16, NIBAN2, KDM2A, SYNM, TACC2, ARHGEF17, MORC2, RCOR1, STAU1, EEF2K, ARHGAP29, HABP4, SYNJ2, AMOTL2, GOLGA4, KMT2A, PGAM1, DST, KIF1A, LASP1, ZFYVE19, DNPH1, ZC3H18, AHNAK2, EVI5, RBM15B, OTUD5, LMO7, LATS1, SETD2, IRF2BP1, PWWP2A, CFL1, CAST, ERBIN, TOX4, PFKFB2, NUP107, NAV1, RPRD2, PPIG, HIVEP2, WIPF2, SENP3, KSR1, PHF3, ABCF1, RANBP2, SLX4, PPP1R14A, SEC16A, PRR12

Column: Supplemental_table_1E.xlsx-Suppl_table_1E-Gene_names
Caption: Supplemental_table_1E – Supplemental material for Proteomic analysis of gemcitabine-resistant pancreatic cancer cells reveals that microtubule-associated protein 2 upregulation associates with taxane treatment  Click here for additional data file
Genes (255): ANXA1, CITED4, COMMD10, THSD4, CSPG4, ARHGEF16, LARP1, DPYSL2, SUSD2, STAT5A, FERMT2, XIAP, CDH1, INTS9, AK4, SRM, TUBB3, S100A13, ASCC3, LMNA, SYVN1, ALCAM, TPM1, CPPED1, PLSCR1, GALNS, ITPR2, THOC2, SLC5A3, BCHE, TNRC6A, PLS3, PRKCD, DDI2, MTRES1, XYLB, SLC7A6, ZFYVE16, USP47, NAPRT, TRAPPC6A, DIP2B, MB, TKT, APOBEC3C, LMO7, SLC25A5, CAT, ANXA6, ARL5B, PSMB9, DOCK4, NCBP2AS2, TTC28, VPS51, SH3BGRL3, MINK1, CLK2, EPB41L5, MDC1, CALD1, AHNAK, PXN, IDH3G, FLNA, ESD, MOV10, PPP1R14A, NCBP3, MYADM, DHX30, GSTM2, MED24, TTC12, TIAM2, LRP5, PALLD, HECTD3, KRT18, DDX60, STAT6, P3H2, TMOD3, ACTN1, PFKP, PCDH7, NCOR1, MACROD1, PTPRG, FLOT1, JUP, FLII, CKB, FRYL, ATPAF1, MAP2, WDR81, CRYL1, SIPA1L3, CFL2, NES, NT5DC3, MAZ, APLP2, RIGI, SCARB1, SORL1, FNBP1, PPFIBP1, HPS3, RUVBL2, AHNAK2, MEN1, ANK3, POLD4, AGL, CLUH, ABLIM1, NISCH, PCF11, USP15, GFM1, STAT3, AXL, SNX9, ITGA2, KIF1A, PI4KB, PTPN2, GAPDH, TANC2, GAK, PKP2, CPNE1, GPX7, IGF2R, TAGLN2, LTBP2, EPHA2, NAV1, ACAT1, TRPS1, AFDN, PFN1, L1CAM, TCIRG1, RHOF, PLCXD3, ATP13A3, FAM107B, MALT1, EPHB2, FLNC, NKAP, GEMIN5, ENOSF1, LRCH4, LIG3, PRCC, HNRNPA3, MGAT2, HMGCS1, ENPP4, ARAP1, URB2, ATG7, RBM15, CD109, ECI2, DSG2, STK38L, MTERF4, FKBP9, CUL4A, GPRC5A, PPP4R3B, CDCP1, UBASH3B, NKTR, XRN2, TRIM47, ALDH1A3, TRAPPC6B, ITPR3, FLNB, LRRFIP1, HTT, DSP, LPCAT2, DVL2, HYOU1, NT5C2, DHTKD1, EEF1A2, SBF1, MOB2, EHBP1, TRIM27, DST, B4GALT1, MGARP, MYO1B, EEA1, OCIAD2, VCP, MYH9, CACHD1, FDX1, ZNFX1, ANXA4, MAP3K2, EDC4, GDF15, APRT, ABHD12, THTPA, TMEM123, EML4, CHD5, PKM, SIPA1L1, MVD, S100A4, ALDOA, CDC16, CRABP2, SLC4A2, ATF7IP, ACP2, C1QBP, RRBP1, TLN1, PAFAH1B1, BCAT1, TGM2, NUMA1, KRT2, HSPA4, PIK3C2A, MAPRE2, RAPGEF6, CSRP1, AHCY, SHTN1, LTBP4, FASN, HECW2, MCAM, PPIP5K1, XPNPEP3, SOWAHC, AIFM2, LRBA, PADI2, CHM
